Source: Rummagene, which extracts columns of genes from supplementary tables. Genes are given as human symbols even where the study used another organism, and not in the table's order.

Genes (811): ABAT, ABCA5, ABCB7, ABCD1, ABCD3, ABCF2-H2BK1, ACER3, ACOT9, ACSL1, ACSS2, ACTC1, ACTG1, ADGRG2, ADGRG4, AFF2, AGBL4, AHSA1, AIFM1, AK5, AKAP6, AKR1C1, AKR1C2, ALG10B, ALG13, ALKAL2, ALS2CL, AMER1, AMOT, AMPD3, ANAPC16, ANKRD35, ANO6, ANOS1, ANTXR2, ANXA3, AP1S2, APEX2, APOL2, APOO, APOOL, ARAF, ARF4, ARHGAP4, ARHGEF6, ARHGEF9, ARLN, ARMCX2, ARMCX3, ARMCX4, ARMCX5, ARMCX5-GPRASP2, ARMCX6, ARRDC4, ASIC4, ASMTL, ATF7, ATG4A, ATP11C, ATP1A1, ATP1B1, ATP2B3, ATP2B4, ATP6AP1, ATP6AP2, ATP7A, ATP8B3, ATP9B, ATRNL1, ATRX, B3GALNT1, B4GALT2, BCO2, BEND7, BEX1, BEX3, BEX4, BEX5, BKGD, BLOC1S6, BMP6, BRCC3, BRMS1L, BTBD17, BUB3, C11orf71, C1GALT1C1, C1QL3, CA5B, CACHD1, CADM1, CALB1, CALB2, CALHM5, CAMKV, CASK, CBR1, CCDC120, CCDC160, CCDC22, CCDC3, CCDC85A, CCDC88B, CCNB3, CCND2, CCNG2, CCNQ, CD164, CD99, CD99L2, CDC25B, CDH2, CDHR3, CDK16, CDKL2, CDKL5, CDR2, CENPVL1, CENPVL2, CFAP221, CFC1, CHD1L, CHGA, CHIC1, CHM, CHRDL1, CHST1, CHSY3, CITED1, CLCN5, CLU, CMBL, CMC4, CNIH1, CNKSR2, COL22A1, COLGALT1, COX7B, CPNE2, CPNE5, CPNE8, CPT1A, CRB2, CSAG3, CSTF2, CTNNA2, CTPS2, CX3CL1, CXorf38, CYTL1, DACH2, DCAF12L2, DCX, DDC, DDIT4, DDX3X, DENND11, DGKK, DHFR, DHRS4L2, DIAPH2, DKC1, DKK2, DLG3, DMXL1, DNAH10, DNAJB1, DNAJB6, DNAJC3, DNASE1L1, DOCK11, DOCK9, DPF3, DRC11, DRP2, DTD2, DYNLT3, EBP, ECHDC1, EDA, EDA2R, EDN3, EFCAB13, EFL1, EFNB1, EGFL6, EGFLAM, EHHADH, EIF1AX, EIF2AK2, EIF2AK4, EIF2S3, EIF4E3, ELK1, ELOVL2, ELOVL4, EMD, ENTREP1, EOLA1, EOLA2, ERCC6L, ERICH3, ERMP1, ERO1A, ERP44, ESYT2, EXOC6, EYA1, F2R, F8, FABP6, FABP7, FAH, FAM120C, FAM133A, FAM13B, FAM156A, FAM156B, FAM199X, FAM20A, FAM241A, FAM3A, FAM50A, FBXO17, FGD1, FGD3, FGF13, FLNA, FMO5, FMR1, FOCAD, FOXP4, FRK, FRMPD3, FRMPD4, FSIP2, FSTL1, FSTL4, FTSJ1, FUNDC1, FUNDC2, G6PD, GABRA3, GALNT11, GALNT2, GAS1, GAS7, GCK, GCLM, GDI1, GEMIN8, GFY, GK, GLP1R, GLRA2, GLRX2, GNGT1, GNL3L, GNS, GPC3, GPKOW, GPM6B, GPR149, GPR173, GPRASP1, GPRASP3, GRIA3, GRIPAP1, GSTM2, GTF3A, GYG2, H6PD, HCCS, HDAC6, HDAC8, HEPH, HMGB3, HNRNPH2, HOPX, HOXB3, HOXB4, HOXB6, HOXC4, HPCAL4, HPRT1, HPS1, HS6ST2, HSFX1, HSP90B1, HTATSF1, HTD2, HTR3A, HUWE1, IDH3G, IDS, IER3IP1, IGBP1, IGSF1, IGSF21, IGSF9, IKBKG, IL12A, IL13RA1, IL17D, INCENP, INSIG1, INTS6L, IQCB1, IQSEC2, IRX3, ITGB1, JADE3, JMJD6, KANTR, KCNA1, KCND1, KCNH4, KCNMB2, KCNN3, KCNS1, KDELR1, KDELR2, KDM5C, KIAA0319, KIAA1328, KIAA1755, KIF14, KIF27, KIF4A, KLF10, KLF8, KLHL13, KLHL15, KLHL4, KLHL5, KRABD4, L1CAM, LAMP2, LANCL3, LAPTM4A, LARP1B, LAS1L, LASP1NB, LGALS14, LGI4, LGR4, LIFR, LIMD1, LIMS2, LMBR1, LMX1A, LPCAT1, LPL, LRBA, LRCH2, LRRC55, LRRC8C, LYPD6, LYPLA1, MAGEA2B, MAGED1, MAGED2, MAGED4, MAGED4B, MAGEL2, MAGIX, MANBA, MAP3K13, MAP7D2, MAVS, MBTPS2, MCTP1, MCTS1, MDGA1, ME1, MECP2, MED14, MEI4, MEST, MGAT4A, MID1, MID1IP1, MID2, MIMS2, MLEC, MMRN2, MORC4, MORF4L2, MOSPD1, MOSPD2, MPC2, MPP1, MRPS6, MSN, MTHFD2L, MTMR1, MTMR10, MTMR8, MYBL2, MYO5C, NAA10, NACC2, NADK2, NBDY, NBPF14, NDUFA1, NEB, NECAB1, NEDD4, NEK9, NENF, NEUROD4, NEXMIF, NGFR, NHS, NHSL2, NIPA1, NIPAL2, NIPSNAP3A, NIPSNAP3B, NKAP, NKAPD1, NKD1, NLGN3, NLGN4X, NMNAT3, NNAT, NOM1, NOMO1, NONO, NOTCH2, NRIP3, NRK, NSDHL, NUDT10, NUDT11, OCRL, OFD1, OGA, OGT, OPHN1, OR2L13, OR4F17, OTUD5, PABIR2, PABPC1L2A, PABPC5, PAK3, PAXIP1, PCDH19, PCDHA10, PCDHA2, PCDHB15, PCDHGA1, PCDHGA11, PCDHGA2, PCDHGB4, PCDHGB5, PCGF5, PCSK1N, PCYT1B, PDCD4, PDHA1, PDIA4, PDK3, PDS5A, PDZD4, PEAK1, PEG3, PELO, PGF, PGK1, PGM1, PGRMC1, PHF6, PHKA1, PHLPP1, PIGN, PIGX, PIM2, PINK1, PIR, PJA1, PKIB, PLA2G4A, PLAGL1, PLCB2, PLOD1, PLXNA3, PLXNB3, PLXNC1, PNCK, PNMA3, PNMA5, PNPLA4, POGLUT3, POMGNT1, PORCN, POSTN, POU2F1, POU6F2, PPM1E, PPP1R1A, PPP1R3E, PPP1R3F, PPP2R3A, PRAF2, PRDM8, PRDX1, PRDX4, PRELID3B, PRKAA2, PRKACB, PRRG3, PSMD1, PSMD10, PTCHD1, PTER, PTGFR, PTGS2, PTPRN2, PTPRR, PTPRZ1, PUM2, PWWP3B, PWWP4, QPCT, RAB33A, RAB39B, RAB3B, RAB3D, RAB40A, RAB9B, RADX, RAI14, RAI2, RALB, RALGAPA2, RAP2C, RASEF, RASSF3, RASSF4, RBBP7, RBM10, RBM24, RBM3, RBM41, RBMX, RBMX2, RBP4, RCBTB1, REPS2, RESF1, RET, RGS2, RGS6, RHEB, RHOA, RILPL1, RNASEL, RNF128, RNF145, RNF6, ROR2, RP2, RPL10, RPL36A, RPL39, RPS24, RPS4X, RPS6KA3, RPS6KA5, RPS6KA6, RPSA2, RRAGB, RTL5, RTL8A, RTL9, RTP5, RXRA, RYR1, S100A13, S100A4, SAMHD1, SAP30L, SATL1, SCAF11, SCARA3, SCD5, SCML1, SCML2, SCUBE3, SDCBP, SDSL, SEC14L2, SELENON, SEPTIN6, SERINC5, SETD3, SGPP2, SH3BGRL, SH3BP4, SH3D19, SH3GL3, SH3KBP1, SHBG, SHISAL1, SHROOM2, SIAH2, SIX1, SIX4, SLC10A3, SLC12A2, SLC16A14, SLC16A2, SLC17A7, SLC1A6, SLC25A14, SLC25A40, SLC25A43, SLC25A5, SLC25A53, SLC25A6, SLC26A8, SLC35A2, SLC35F5, SLC5A12, SLC5A3, SLC6A7, SLC6A8, SLC7A14, SLC7A3, SLC7A4, SLC9A6, SLC9A7, SLCO1A2, SLITRK3, SLITRK4, SMARCA1, SMIM10, SMIM10L2A, SMIM10L2B, SMKR1, SMO, SMS, SNX12, SNX7, SOWAHC, SOX13, SP140L, SPATA13, SPIN2B, SPIN3, SPON1, SPRY3, SRL, SSTR2, ST8SIA3, STAG2, STAT6, STEEP1, STIM1, STK24, STK26, STOX1, STRA6, SYAP1, SYDE2, SYN1, SYNPO2, SYP, SYT9, SYTL5, TAB3, TACR1, TAF9B, TAFAZZIN, TATDN2, TBC1D1, TBC1D25, TBC1D5, TBC1D8B, TCEAL1, TCEAL2, TCEAL3, TCEAL4, TCEAL5, TCEAL8, TCEAL9, TCEANC, TCP10L, TENM1, TFE3, TGFBR3, THOC2, TIGD7, TIMM17B, TLL1, TLX1, TMEFF2, TMEM121, TMEM125, TMEM150C, TMEM164, TMEM185A, TMEM187, TMEM255A, TMEM275, TMEM35A, TMEM47, TMEM50B, TMEM64, TMEM98, TMLHE, TMSB15A, TMSB15B, TMSB15C, TMSB4X, TOMM34, TOP2A, TOX2, TP53INP1, TPP2, TPST2, TPX2, TRAM2, TRAPPC2, TRIM21, TRIM27, TRMT2B, TRO, TRPV2, TSC22D3, TSGA10IP, TSPAN13, TSPAN14, TSPAN33, TSPAN6, TSPAN7, TSPYL2, TSR2, TTN, TXLNG, TXNIP, UBA1, UBE2A, UBE2Q2, UBE2T, UBE3C, UBL4A, UFM1, UNKL, UPF3B, UPRT, USP11, USP46, USP9X, UTP14A, UXT, VAMP7, VANGL1, VCF2, VPS36, VSIG4, VWDE, WDR13, WDR44, WDR45, WDR72, WDTC1, WFDC1, WFS1, WNK3, WWC3, WWP1, XCL1, XDH, XIAP, XK, XPOT, YIPF6, ZBED1, ZBTB33, ZC3H12B, ZC4H2, ZCCHC12, ZCCHC18, ZCCHC2, ZDHHC15, ZDHHC9, ZFP69, ZFP82, ZIC3, ZMAT1, ZMPSTE24, ZMYM3, ZNF224, ZNF280C, ZNF300, ZNF350, ZNF41, ZNF467, ZNF648, ZNF674, ZNF681, ZNF711, ZNF717, ZNF75D, ZNF765, ZNF835, ZNF839, ZNRF2
Column: mmc6.xlsx-d28_K01_K02_vs_WT_down-ENSEMBL_id
Caption: that were commonly dysregulated in both KO1 and KO2 compared to WT (Figure 7A, **Table S5**)  Table S5. List of day 28 DEGs with raw, TPM counts, fold change, and statistics, related to Figure 7, S10

Genes (810): ABAT, ABCA5, ABCB7, ABCD1, ABCD3, ABCF2-H2BK1, ACER3, ACOT9, ACSL1, ACSS2, ACTC1, ACTG1, ADGRG2, ADGRG4, AFF2, AGBL4, AHSA1, AIFM1, AK5, AKAP6, AKR1C1, AKR1C2, ALG10B, ALG13, ALKAL2, ALS2CL, AMER1, AMOT, AMPD3, ANAPC16, ANKRD35, ANO6, ANOS1, ANTXR2, ANXA3, AP1S2, APEX2, APOL2, APOO, APOOL, ARAF, ARF4, ARHGAP4, ARHGEF6, ARHGEF9, ARLN, ARMCX2, ARMCX3, ARMCX4, ARMCX5, ARMCX6, ARRDC4, ASIC4, ASMTL, ATF7, ATG4A, ATP11C, ATP1A1, ATP1B1, ATP2B3, ATP2B4, ATP6AP1, ATP6AP2, ATP7A, ATP8B3, ATP9B, ATRNL1, ATRX, B3GALNT1, B4GALT2, BCO2, BEND7, BEX1, BEX3, BEX4, BEX5, BKGD, BLOC1S6, BMP6, BRCC3, BRMS1L, BTBD17, BUB3, C11orf71, C1GALT1C1, C1QL3, CA5B, CACHD1, CADM1, CALB1, CALB2, CALHM5, CAMKV, CASK, CBR1, CCDC120, CCDC160, CCDC22, CCDC3, CCDC85A, CCDC88B, CCNB3, CCND2, CCNG2, CCNQ, CD164, CD99, CD99L2, CDC25B, CDH2, CDHR3, CDK16, CDKL2, CDKL5, CDR2, CENPVL1, CENPVL2, CFAP221, CFC1, CHD1L, CHGA, CHIC1, CHM, CHRDL1, CHST1, CHSY3, CITED1, CLCN5, CLU, CMBL, CMC4, CNIH1, CNKSR2, COL22A1, COLGALT1, COX7B, CPNE2, CPNE5, CPNE8, CPT1A, CRB2, CSAG3, CSTF2, CTNNA2, CTPS2, CX3CL1, CXorf38, CYTL1, DACH2, DCAF12L2, DCX, DDC, DDIT4, DDX3X, DENND11, DGKK, DHFR, DHRS4L2, DIAPH2, DKC1, DKK2, DLG3, DMXL1, DNAH10, DNAJB1, DNAJB6, DNAJC3, DNASE1L1, DOCK11, DOCK9, DPF3, DRC11, DRP2, DTD2, DYNLT3, EBP, ECHDC1, EDA, EDA2R, EDN3, EFCAB13, EFL1, EFNB1, EGFL6, EGFLAM, EHHADH, EIF1AX, EIF2AK2, EIF2AK4, EIF2S3, EIF4E3, ELK1, ELOVL2, ELOVL4, EMD, ENTREP1, EOLA1, EOLA2, ERCC6L, ERICH3, ERMP1, ERO1A, ERP44, ESYT2, EXOC6, EYA1, F2R, F8, FABP6, FABP7, FAH, FAM120C, FAM133A, FAM13B, FAM156A, FAM156B, FAM199X, FAM20A, FAM241A, FAM3A, FAM50A, FBXO17, FGD1, FGD3, FGF13, FLNA, FMO5, FMR1, FOCAD, FOXP4, FRK, FRMPD3, FRMPD4, FSIP2, FSTL1, FSTL4, FTSJ1, FUNDC1, FUNDC2, G6PD, GABRA3, GALNT11, GALNT2, GAS1, GAS7, GCK, GCLM, GDI1, GEMIN8, GFY, GK, GLP1R, GLRA2, GLRX2, GNGT1, GNL3L, GNS, GPC3, GPKOW, GPM6B, GPR149, GPR173, GPRASP1, GPRASP3, GRIA3, GRIPAP1, GSTM2, GTF3A, GYG2, H6PD, HCCS, HDAC6, HDAC8, HEPH, HMGB3, HNRNPH2, HOPX, HOXB3, HOXB4, HOXB6, HOXC4, HPCAL4, HPRT1, HPS1, HS6ST2, HSFX1, HSP90B1, HTATSF1, HTD2, HTR3A, HUWE1, IDH3G, IDS, IER3IP1, IGBP1, IGSF1, IGSF21, IGSF9, IKBKG, IL12A, IL13RA1, IL17D, INCENP, INSIG1, INTS6L, IQCB1, IQSEC2, IRX3, ITGB1, JADE3, JMJD6, KANTR, KCNA1, KCND1, KCNH4, KCNMB2, KCNN3, KCNS1, KDELR1, KDELR2, KDM5C, KIAA0319, KIAA1328, KIAA1755, KIF14, KIF27, KIF4A, KLF10, KLF8, KLHL13, KLHL15, KLHL4, KLHL5, KRABD4, L1CAM, LAMP2, LANCL3, LAPTM4A, LARP1B, LAS1L, LASP1NB, LGALS14, LGI4, LGR4, LIFR, LIMD1, LIMS2, LMBR1, LMX1A, LPCAT1, LPL, LRBA, LRCH2, LRRC55, LRRC8C, LYPD6, LYPLA1, MAGEA2B, MAGED1, MAGED2, MAGED4, MAGED4B, MAGEL2, MAGIX, MANBA, MAP3K13, MAP7D2, MAVS, MBTPS2, MCTP1, MCTS1, MDGA1, ME1, MECP2, MED14, MEI4, MEST, MGAT4A, MID1, MID1IP1, MID2, MIMS2, MLEC, MMRN2, MORC4, MORF4L2, MOSPD1, MOSPD2, MPC2, MPP1, MRPS6, MSN, MT-ND2, MTHFD2L, MTMR1, MTMR10, MTMR8, MYBL2, MYO5C, NAA10, NACC2, NADK2, NBDY, NBPF14, NDUFA1, NEB, NECAB1, NEDD4, NEK9, NENF, NEUROD4, NEXMIF, NGFR, NHS, NHSL2, NIPA1, NIPAL2, NIPSNAP3A, NIPSNAP3B, NKAP, NKAPD1, NKD1, NLGN3, NLGN4X, NMNAT3, NNAT, NOM1, NOMO1, NONO, NOTCH2, NRIP3, NRK, NSDHL, NUDT10, NUDT11, OCRL, OFD1, OGA, OGT, OPHN1, OR2L13, OR4F17, OTUD5, PABIR2, PABPC1L2A, PABPC5, PAK3, PAXIP1, PCDH19, PCDHA10, PCDHA2, PCDHB15, PCDHGA1, PCDHGA11, PCDHGA2, PCDHGB4, PCDHGB5, PCGF5, PCSK1N, PCYT1B, PDCD4, PDHA1, PDIA4, PDK3, PDS5A, PDZD4, PEAK1, PEG3, PELO, PGF, PGK1, PGM1, PGRMC1, PHF6, PHKA1, PHLPP1, PIGN, PIGX, PIM2, PINK1, PIR, PJA1, PKIB, PLA2G4A, PLAGL1, PLCB2, PLOD1, PLXNA3, PLXNB3, PLXNC1, PNCK, PNMA3, PNMA5, PNPLA4, POGLUT3, POMGNT1, PORCN, POSTN, POU2F1, POU6F2, PPM1E, PPP1R1A, PPP1R3E, PPP1R3F, PPP2R3A, PRAF2, PRDM8, PRDX1, PRDX4, PRELID3B, PRKAA2, PRKACB, PRRG3, PSMD1, PSMD10, PTCHD1, PTER, PTGFR, PTGS2, PTPRN2, PTPRR, PTPRZ1, PUM2, PWWP3B, PWWP4, QPCT, RAB33A, RAB39B, RAB3B, RAB3D, RAB40A, RAB9B, RADX, RAI14, RAI2, RALB, RALGAPA2, RAP2C, RASEF, RASSF3, RASSF4, RBBP7, RBM10, RBM24, RBM3, RBM41, RBMX, RBMX2, RBP4, RCBTB1, REPS2, RESF1, RET, RGS2, RGS6, RHEB, RHOA, RILPL1, RNASEL, RNF128, RNF145, RNF6, ROR2, RP2, RPL10, RPL36A, RPL39, RPS24, RPS4X, RPS6KA3, RPS6KA5, RPS6KA6, RPSA2, RRAGB, RTL5, RTL8A, RTL9, RTP5, RXRA, RYR1, S100A13, S100A4, SAMHD1, SAP30L, SATL1, SCAF11, SCARA3, SCD5, SCML1, SCML2, SCUBE3, SDCBP, SDSL, SEC14L2, SELENON, SEPTIN6, SERINC5, SETD3, SGPP2, SH3BGRL, SH3BP4, SH3D19, SH3GL3, SH3KBP1, SHBG, SHISAL1, SHROOM2, SIAH2, SIX1, SIX4, SLC10A3, SLC12A2, SLC16A14, SLC16A2, SLC17A7, SLC1A6, SLC25A14, SLC25A40, SLC25A43, SLC25A5, SLC25A53, SLC25A6, SLC26A8, SLC35A2, SLC35F5, SLC5A12, SLC5A3, SLC6A7, SLC6A8, SLC7A14, SLC7A3, SLC7A4, SLC9A6, SLC9A7, SLCO1A2, SLITRK3, SLITRK4, SMARCA1, SMIM10, SMIM10L2A, SMIM10L2B, SMKR1, SMO, SMS, SNX12, SNX7, SOWAHC, SOX13, SP140L, SPATA13, SPIN2B, SPIN3, SPON1, SPRY3, SRL, SSTR2, ST8SIA3, STAG2, STAT6, STEEP1, STIM1, STK24, STK26, STOX1, STRA6, SYAP1, SYDE2, SYN1, SYNPO2, SYP, SYT9, SYTL5, TAB3, TACR1, TAF9B, TAFAZZIN, TATDN2, TBC1D1, TBC1D25, TBC1D5, TBC1D8B, TCEAL1, TCEAL2, TCEAL3, TCEAL4, TCEAL5, TCEAL8, TCEAL9, TCEANC, TCP10L, TENM1, TFE3, TGFBR3, THOC2, TIGD7, TIMM17B, TLL1, TLX1, TMEFF2, TMEM121, TMEM125, TMEM150C, TMEM164, TMEM185A, TMEM187, TMEM255A, TMEM275, TMEM35A, TMEM47, TMEM50B, TMEM64, TMEM98, TMLHE, TMSB15A, TMSB15B, TMSB4X, TOMM34, TOP2A, TOX2, TP53INP1, TPP2, TPST2, TPX2, TRAM2, TRAPPC2, TRIM21, TRIM27, TRMT2B, TRO, TRPV2, TSC22D3, TSGA10IP, TSPAN13, TSPAN14, TSPAN33, TSPAN6, TSPAN7, TSPYL2, TSR2, TTN, TXLNG, TXNIP, UBA1, UBE2A, UBE2Q2, UBE2T, UBE3C, UBL4A, UFM1, UNKL, UPF3B, UPRT, USP11, USP46, USP9X, UTP14A, UXT, VAMP7, VANGL1, VCF2, VPS36, VSIG4, VWDE, WDR13, WDR44, WDR45, WDR72, WDTC1, WFDC1, WFS1, WNK3, WWC3, WWP1, XCL1, XDH, XIAP, XK, XPOT, YIPF6, ZBED1, ZBTB33, ZC3H12B, ZC4H2, ZCCHC12, ZCCHC18, ZCCHC2, ZDHHC15, ZDHHC9, ZFP69, ZFP82, ZIC3, ZMAT1, ZMPSTE24, ZMYM3, ZNF224, ZNF280C, ZNF300, ZNF350, ZNF41, ZNF467, ZNF648, ZNF674, ZNF681, ZNF711, ZNF717, ZNF75D, ZNF765, ZNF835, ZNF839, ZNRF2
Column: mmc6.xlsx-d28_K01_K02_vs_WT_down-gene_symbol
Caption: that were commonly dysregulated in both KO1 and KO2 compared to WT (Figure 7A, **Table S5**)  Table S5. List of day 28 DEGs with raw, TPM counts, fold change, and statistics, related to Figure 7, S10

Genes (674): A4GALT, AARSD1, ABCA7, ABHD17A, ABLIM1, ABLIM2, ACAD8, ACAP3, ACHE, ACLY, ACTN2, ACVR2A, ADAP1, ADCY1, ADGRL2, AGAP1, AGFG1, AGPAT4, AGRN, AHCYL1, AHNAK2, AK1, AKAP8L, ALDH7A1, ALDOC, AMOTL1, AMOTL2, ANKFY1, ANKRD12, ANKRD28, ANP32A, ANXA2, AP1G1, APBA1, APBB1, APBB3, APC2, APLP2, ARG2, ARHGAP23, ARHGAP28, ARHGDIG, ARHGEF10L, ARHGEF12, ARHGEF2, ARHGEF25, ARHGEF28, ARHGEF40, ARID4A, ARID5A, ARID5B, ARL4C, ARPC2, ARPIN-AP3S2, ARRB1, ASGR1, ATP13A2, ATP5MC1, ATP5PO, ATP6V1A, ATXN7L2, AUTS2, B3GAT1, B3GNT4, BAIAP2L2, BAIAP3, BASP1, BATF3, BAZ2B, BCL11A, BCL6, BCLAF1, BHLHE41, BMERB1, BMP8A, BOK, BRD1, BRD4, BRD9, BRF1, BRINP1, BRSK2, BTNL9, C11orf58, C13orf42, C1QL4, C1QTNF4, C1orf216, C22orf23, CA11, CABP7, CACNA2D3, CADM4, CAMK1G, CAMK2B, CAMK2N2, CAMTA1, CAMTA2, CASP3, CBLN2, CBS, CCDC12, CCDC28B, CCNDBP1, CCR10, CCT6A, CDH11, CDH13, CDH4, CDH7, CDK5R1, CDKN1B, CELF4, CELSR3, CEMIP, CEND1, CHD3, CHD5, CHGB, CHL1, CHRM2, CHRM3, CHRM4, CHST2, CHST8, CIRBP, CITED2, CKB, CLASP2, CLDN6, CLIC1, CLMP, CLSTN2, CMIP, CNN2, CNTN1, CNTN4, CNTROB, COA7, CORO7, COX7A1, CPSF6, CPXM1, CRACR2B, CREB5, CREG2, CRIP2, CSDC2, CSDE1, CTNND1, CXXC1, CYBA, CYFIP2, CYGB, CYP2S1, CYSTM1, CYTH2, DAXX, DDA1, DDRGK1, DDX19B, DDX25, DDX41, DENND3, DGCR2, DHRS13, DICER1, DIDO1, DIRAS2, DLGAP4, DNAJB5, DNAJC6, DNMT3A, DOC2B, DOK5, DPF2, DRAXIN, DSCAM, DTNA, DTNBP1, DTX1, DTX3, DUSP10, DUSP4, DUSP6, EBF1, ECHDC3, ECI1, EEF1A1, EEF1A2, EEF1D, EEF2, EGLN2, EIF3A, EIF3C, EIF3L, EIF4E2, ELMOD1, EMC10, ENO2, ENO3, ENSA, ENTR1, EPHA4, EPHA8, EPS15L1, ERGIC3, ESRRB, ESRRG, EZR, FABP3, FAM131A, FAM168A, FAM20C, FAM219A, FAM78B, FAT1, FAT3, FBN3, FBXO21, FBXO42, FBXO44, FEZ1, FGF12, FILIP1L, FMNL1, FNDC10, FOXRED1, FRMD4B, FRY, FSD1, FYRD1, GAB2, GABRA5, GALNT17, GALNT9, GBP2, GID8, GLS2, GMIP, GNG3, GNG4, GPAT2, GPAT3, GPC2, GPC6, GPI, GPM6A, GPR12, GPRIN3, GPX1, GPX3, GREM2, GRIA2, GRIN1, GRM8, GSK3A, GTPBP2, H3-3B, HAP1, HDAC5, HEG1, HERC1, HES4, HIP1, HMGN2, HNRNPH1, HNRNPH3, HRH3, HRK, HS3ST2, HTR7, ICAM5, ID2, IER2, IFITM10, IFRD1, IGDCC4, IGFBP5, IGSF3, IL11, IL31RA, ILF3, INPP5J, INTS1, IPO9, IRAK1, IRX1, IRX2, ISYNA1, JAG2, JAM2, JAM3, JPT1, KATNB1, KAZN, KCTD16, KDM5B, KIF1B, KIF26A, KIF26B, KIRREL3, KLC1, KLC2, KLHL17, KLHL29, KNDC1, KREMEN2, L3MBTL3, LAMB1, LARS1, LDHA, LDHB, LEFTY2, LGI2, LHFPL6, LHX4, LIMD2, LINGO2, LINGO3, LMO3, LRRC14, LRRC26, LRRC4, LRRC75B, LRRTM1, LRRTM3, LSM14B, MAF, MAP2K1, MAP4K4, MAP7D1, MAPK8IP1, MARS1, MATK, MAZ, MED24, MED8, MGAT5, MICAL3, MICALL1, MIF, MKRN1, MN1, MND1, MOAP1, MRPL16, MTMR4, MYL6, MYO18A, MYO1C, MZT2A, N4BP3, NAB2, NADK, NCAM1, NCAPH2, NCBP3, NCDN, NCOR2, NDRG4, NDUFA10, NDUFS1, NDUFS2, NECAP1, NELL2, NES, NEURL4, NFIA, NFIB, NFIC, NHERF2, NHP2, NIPAL3, NISCH, NOP53, NOS1, NOVA1, NPAS3, NPIPA1, NPY1R, NR2F2, NREP, NRXN3, NSA2, NSG2, NT5DC2, NTAN1, NTM, NTNG2, NTRK3, NUDT14, NWD2, NXPH1, OCIAD1, OGDHL, OPCML, OPN3, P4HTM, PAICS, PALM, PALM2AKAP2, PAM, PARM1, PATZ1, PCDH7, PCDH9, PCDHA4, PCDHA6, PCDHGB6, PCGF2, PCM1, PCNX1, PCOLCE, PDE4A, PDE4C, PDXK, PEG10, PELP1, PFDN2, PFKP, PGAM1, PGD, PHACTR3, PHOX2A, PIAS3, PIGQ, PIGS, PIK3R1, PIK3R2, PINLYP, PIRT, PITPNC1, PITPNM1, PITPNM2, PITPNM3, PIWIL2, PKD1, PLEKHA7, PLEKHB2, PLEKHD1, PLEKHG2, PLPP2, PLXNB2, PNMA2, PODXL2, POU4F1, POU4F2, PPFIA3, PPFIBP1, PPP1R15A, PPP2R1A, PPP2R5B, PPT1, PRICKLE2, PRKAR1B, PRKG1, PRLHR, PRMT7, PRPF19, PRPH, PRRT2, PRSS12, PSD3, PSMC3, PSMC5, PSPC1, PTGR1, PTK7, PTP4A1, PTPN5, PTPRT, PTPRU, PXDN, R3HDM1, RAB11FIP4, RAB30, RAC3, RAP1GAP2, RARB, RASGEF1B, RASGRF1, RBFOX3, RBM39, RBM4, RBMS1, RDH13, RELL2, RELN, RERE, REX1BD, RGMA, RHBDL3, RHOC, RHOF, RIMBP2, RING1, RIT1, RNASEH2C, RNF152, RNF207, RNF212, RNF40, RNF44, RNMT, ROBO1, RPL28, RPL4, RPTOR, RUBCN, RUNDC3A, RUSC1, RUSF1, RUVBL2, RXRG, SAFB2, SAMD11, SAMD4A, SARS1, SBK1, SC5D, SCG2, SCN3B, SDK2, SEMA3A, SEMA6A, SEPTIN3, SERINC2, SEZ6L, SFPQ, SH2D3C, SHC1, SHC3, SHISA5, SHISA9, SHOX2, SIGIRR, SLC18A3, SLC25A12, SLC25A23, SLC25A25, SLC33A2, SLC35E2B, SLC44A5, SLC4A10, SLC5A7, SLC6A17, SLC7A1, SLITRK1, SMAD1, SMAP2, SMARCA4, SMARCC2, SMARCD1, SMIM29, SNAP25, SNCB, SNX1, SNX22, SOBP, SON, SORBS1, SORL1, SPATA2L, SPATC1L, SPCS2, SPHK2, SPOCK1, SPOCK2, SPRED2, SPRED3, SPRY4, SPTAN1, SRA1, SREBF2, ST3GAL1, ST3GAL6, ST6GALNAC5, ST8SIA1, STMN3, STMN4, STMP1, STX1B, SULT4A1, SUSD2, SV2A, SV2B, SYNGAP1, SYNGR1, SYNGR3, SYT17, SYT2, SYT3, SYT5, TAC1, TACC1, TAF6, TAOK2, TARS1, TBC1D3L, TCERG1L, TCF7L2, TECR, TES, THOC5, THSD7B, THYN1, TLE2, TMEM132B, TMEM240, TMEM59L, TMOD1, TNNT1, TNRC6A, TOR1B, TPM4, TPPP, TRAF4, TRAF7, TRAP1, TRIM3, TRIM41, TRIM67, TRIM7, TRIO, TRIOBP, TRMT9B, TRPM2, TSHZ1, TSPAN11, TSTD1, TTC9B, TUFM, UBAP2L, UBE2O, UBR4, UBXN1, UQCRC1, USF1, USP22, USP5, USP54, VAMP2, VAPA, VASP, VGF, VKORC1, VPS26B, VSTM2L, VSX2, VWA1, VWA5A, WARS1, WBP1L, WDR27, WDR43, WDR86, YBX2, YPEL4, YTHDF3, ZC3HAV1, ZFTA, ZIC2, ZKSCAN1, ZMIZ1, ZMYND11, ZNF385D, ZNF441, ZNF496, ZNF540, ZNF618, ZNF737, ZSCAN26, ZZEF1
Column: mmc6.xlsx-d28_K01_vs_WT_up-ENSEMBL_id
Caption: that were commonly dysregulated in both KO1 and KO2 compared to WT (Figure 7A, **Table S5**)  Table S5. List of day 28 DEGs with raw, TPM counts, fold change, and statistics, related to Figure 7, S10

Genes (675): A4GALT, AARSD1, ABCA7, ABHD17A, ABLIM1, ABLIM2, ACAD8, ACAP3, ACHE, ACLY, ACTN2, ACVR2A, ADAP1, ADCY1, ADGRL2, AGAP1, AGFG1, AGPAT4, AGRN, AHCYL1, AHNAK2, AK1, AKAP8L, ALDH7A1, ALDOC, AMOTL1, AMOTL2, ANKFY1, ANKRD12, ANKRD28, ANP32A, ANXA2, AP1G1, APBA1, APBB1, APBB3, APC2, APLP2, ARG2, ARHGAP23, ARHGAP28, ARHGDIG, ARHGEF10L, ARHGEF12, ARHGEF2, ARHGEF25, ARHGEF28, ARHGEF40, ARID4A, ARID5A, ARID5B, ARL4C, ARPC2, ARPIN-AP3S2, ARRB1, ASGR1, ATP13A2, ATP5MC1, ATP5PO, ATP6V1A, ATXN7L2, AUTS2, B3GAT1, B3GNT4, BAIAP2L2, BAIAP3, BASP1, BATF3, BAZ2B, BCL11A, BCL6, BCLAF1, BHLHE41, BMERB1, BMP8A, BOK, BRD1, BRD4, BRD9, BRF1, BRINP1, BRSK2, BTNL9, C11orf58, C13orf42, C1QL4, C1QTNF4, C1orf216, C22orf23, CA11, CABP7, CACNA2D3, CADM4, CAMK1G, CAMK2B, CAMK2N2, CAMTA1, CAMTA2, CASP3, CBLN2, CBS, CCDC12, CCDC28B, CCNDBP1, CCR10, CCT6A, CDH11, CDH13, CDH4, CDH7, CDK5R1, CDKN1B, CELF4, CELSR3, CEMIP, CEND1, CHD3, CHD5, CHGB, CHL1, CHRM2, CHRM3, CHRM4, CHST2, CHST8, CIRBP, CITED2, CKB, CLASP2, CLDN6, CLIC1, CLMP, CLSTN2, CMIP, CNN2, CNTN1, CNTN4, CNTROB, COA7, CORO7, COX7A1, CPSF6, CPXM1, CRACR2B, CREB5, CREG2, CRIP2, CSDC2, CSDE1, CTNND1, CXXC1, CYBA, CYFIP2, CYGB, CYP2S1, CYSTM1, CYTH2, DAXX, DDA1, DDRGK1, DDX19B, DDX25, DDX41, DENND3, DGCR2, DHRS13, DICER1, DIDO1, DIRAS2, DLGAP4, DNAJB5, DNAJC6, DNMT3A, DOC2B, DOK5, DPF2, DRAXIN, DSCAM, DTNA, DTNBP1, DTX1, DTX3, DUSP10, DUSP4, DUSP6, EBF1, ECHDC3, ECI1, EEF1A1, EEF1A2, EEF1D, EEF2, EGLN2, EIF3A, EIF3C, EIF3L, EIF4E2, ELMOD1, EMC10, ENO2, ENO3, ENSA, ENTR1, EPHA4, EPHA8, EPS15L1, ERGIC3, ESRRB, ESRRG, EZR, FABP3, FAM131A, FAM168A, FAM20C, FAM219A, FAM78B, FAT1, FAT3, FBN3, FBXO21, FBXO42, FBXO44, FEZ1, FGF12, FILIP1L, FMNL1, FNDC10, FOXRED1, FRMD4B, FRY, FSD1, FYRD1, GAB2, GABRA5, GALNT17, GALNT9, GBP2, GID8, GLS2, GMIP, GNG3, GNG4, GPAT2, GPAT3, GPC2, GPC6, GPI, GPM6A, GPR12, GPRIN3, GPX1, GPX3, GREM2, GRIA2, GRIN1, GRM8, GSK3A, GTPBP2, H3-3B, HAP1, HDAC5, HEG1, HERC1, HES4, HIP1, HMGN2, HNRNPH1, HNRNPH3, HRH3, HRK, HS3ST2, HTR7, ICAM5, ID2, IER2, IFITM10, IFRD1, IGDCC4, IGFBP5, IGSF3, IL11, IL31RA, ILF3, INPP5J, INTS1, IPO9, IRAK1, IRX1, IRX2, ISYNA1, JAG2, JAM2, JAM3, JPT1, KATNB1, KAZN, KCTD16, KDM5B, KIF1B, KIF26A, KIF26B, KIRREL3, KLC1, KLC2, KLHL17, KLHL29, KNDC1, KREMEN2, L3MBTL3, LAMB1, LARS1, LDHA, LDHB, LEFTY2, LGI2, LHFPL6, LHX4, LIMD2, LINGO2, LINGO3, LMO3, LRRC14, LRRC26, LRRC4, LRRC75B, LRRTM1, LRRTM3, LSM14B, MAF, MAP2K1, MAP4K4, MAP7D1, MAPK8IP1, MARS1, MATK, MAZ, MED24, MED8, MGAT5, MICAL3, MICALL1, MIF, MKRN1, MN1, MND1, MOAP1, MRPL16, MTMR4, MYL6, MYO18A, MYO1C, MZT2A, N4BP3, NAB2, NADK, NCAM1, NCAPH2, NCBP3, NCDN, NCOR2, NDRG4, NDUFA10, NDUFS1, NDUFS2, NECAP1, NELL2, NES, NEURL4, NFIA, NFIB, NFIC, NHERF2, NHP2, NIPAL3, NISCH, NOP53, NOS1, NOVA1, NPAS3, NPIPA1, NPY1R, NR2F2, NREP, NRXN3, NSA2, NSG2, NT5DC2, NTAN1, NTM, NTNG2, NTRK3, NUDT14, NWD2, NXPH1, OCIAD1, OGDHL, OPCML, OPN3, P4HTM, PAICS, PALM, PALM2AKAP2, PAM, PARM1, PATZ1, PCDH7, PCDH9, PCDHA4, PCDHA6, PCDHGB6, PCGF2, PCM1, PCNX1, PCOLCE, PDE4A, PDE4C, PDXK, PEG10, PELP1, PFDN2, PFKP, PGAM1, PGD, PHACTR3, PHOX2A, PIAS3, PIGQ, PIGS, PIK3R1, PIK3R2, PINLYP, PIRT, PITPNC1, PITPNM1, PITPNM2, PITPNM3, PIWIL2, PKD1, PLEKHA7, PLEKHB2, PLEKHD1, PLEKHG2, PLPP2, PLXNB2, PNMA2, PODXL2, POU4F1, POU4F2, PPFIA3, PPFIBP1, PPP1R15A, PPP2R1A, PPP2R5B, PPT1, PRICKLE2, PRKAR1B, PRKG1, PRLHR, PRMT7, PRPF19, PRPH, PRRT2, PRSS12, PSD3, PSMC3, PSMC5, PSPC1, PTGR1, PTK7, PTP4A1, PTPN5, PTPRT, PTPRU, PXDN, R3HDM1, RAB11FIP4, RAB30, RAC3, RAP1GAP2, RARB, RASGEF1B, RASGRF1, RBFOX3, RBM39, RBM4, RBMS1, RDH13, RELL2, RELN, RERE, REX1BD, RGMA, RHBDL3, RHOC, RHOF, RIMBP2, RING1, RIT1, RNASEH2C, RNF152, RNF207, RNF212, RNF40, RNF44, RNMT, ROBO1, RPL28, RPL4, RPTOR, RUBCN, RUNDC3A, RUSC1, RUSF1, RUVBL2, RXRG, SAFB2, SAMD11, SAMD4A, SARS1, SBK1, SC5D, SCG2, SCN3B, SDK2, SEMA3A, SEMA6A, SEPTIN3, SERINC2, SEZ6L, SFPQ, SH2D3C, SHC1, SHC3, SHISA5, SHISA9, SHOX2, SIGIRR, SLC18A3, SLC25A12, SLC25A23, SLC25A25, SLC33A2, SLC35E2B, SLC44A5, SLC4A10, SLC5A7, SLC6A17, SLC7A1, SLITRK1, SMAD1, SMAP2, SMARCA4, SMARCC2, SMARCD1, SMIM29, SNAP25, SNCB, SNX1, SNX22, SOBP, SON, SORBS1, SORL1, SPATA2L, SPATC1L, SPCS2, SPHK2, SPOCK1, SPOCK2, SPRED2, SPRED3, SPRY4, SPTAN1, SRA1, SREBF2, ST3GAL1, ST3GAL6, ST6GALNAC5, ST8SIA1, STMN3, STMN4, STMP1, STX1B, SULT4A1, SUSD2, SV2A, SV2B, SYNGAP1, SYNGR1, SYNGR3, SYT17, SYT2, SYT3, SYT5, TAC1, TACC1, TAF6, TAOK2, TARS1, TBC1D3L, TBCE, TCERG1L, TCF7L2, TECR, TES, THOC5, THSD7B, THYN1, TLE2, TMEM132B, TMEM240, TMEM59L, TMOD1, TNNT1, TNRC6A, TOR1B, TPM4, TPPP, TRAF4, TRAF7, TRAP1, TRIM3, TRIM41, TRIM67, TRIM7, TRIO, TRIOBP, TRMT9B, TRPM2, TSHZ1, TSPAN11, TSTD1, TTC9B, TUFM, UBAP2L, UBE2O, UBR4, UBXN1, UQCRC1, USF1, USP22, USP5, USP54, VAMP2, VAPA, VASP, VGF, VKORC1, VPS26B, VSTM2L, VSX2, VWA1, VWA5A, WARS1, WBP1L, WDR27, WDR43, WDR86, YBX2, YPEL4, YTHDF3, ZC3HAV1, ZFTA, ZIC2, ZKSCAN1, ZMIZ1, ZMYND11, ZNF385D, ZNF441, ZNF496, ZNF540, ZNF618, ZNF737, ZSCAN26, ZZEF1
Column: mmc6.xlsx-d28_K01_vs_WT_up-gene_symbol
Caption: that were commonly dysregulated in both KO1 and KO2 compared to WT (Figure 7A, **Table S5**)  Table S5. List of day 28 DEGs with raw, TPM counts, fold change, and statistics, related to Figure 7, S10

Genes (705): ABAT, ABCD1, ABCD3, ACOT9, ACSL1, ACSS2, ACTC1, ACTG1, ADGRA3, ADGRG4, AFF2, AGBL4, AIFM1, AKAP6, AKR1C1, ALDH2, ALG13, ALS2CL, AMER1, AMIGO1, AMOT, AMT, ANO6, ANOS1, ANTXR2, AP1S2, APEX2, APOL2, APOO, APOOL, ARAF, ARAP1, ARHGAP4, ARHGEF6, ARHGEF9, ARMCX2, ARMCX3, ARMCX4, ARMCX5, ARMCX5-GPRASP2, ARMCX6, ARRDC4, ASCC3, ASMTL, ASS1, ATG4A, ATOSA, ATP11C, ATP1A1, ATP1B1, ATP2B3, ATP6AP1, ATP6AP2, ATP7A, ATP8B3, ATP9B, ATRNL1, ATRX, B3GALNT1, B4GALT2, BCAS4, BEND7, BEX1, BEX3, BEX4, BEX5, BLOC1S6, BRCC3, BTBD17, BUB3, C11orf71, C1GALT1C1, C1QL3, CA5B, CACHD1, CADM1, CALB1, CALB2, CALCA, CALHM5, CAMKV, CASK, CBR1, CBX2, CBX8, CCDC120, CCDC160, CCDC22, CCDC3, CCDC85A, CCDC88B, CCNQ, CD99L2, CDC25B, CDC42BPA, CDH20, CDHR3, CDK16, CDKL5, CHGA, CHIC1, CHM, CHODL, CHRDL1, CHST1, CHSY3, CILK1, CITED1, CLCN4, CLCN5, CLU, CMBL, CMC4, CNKSR2, COL22A1, COX7B, CPNE2, CPNE5, CPNE8, CPT1A, CPZ, CRB2, CSAG2, CSAG3, CSTF2, CTNNA2, CTPS2, CX3CL1, CXorf38, CYP7B1, CYTL1, DACH2, DCAF12L2, DCX, DDC, DDIT4, DDX3X, DENND11, DERL1, DGKK, DHRS4L2, DHX40, DIAPH2, DIS3L, DKC1, DLG3, DMRTC1B, DMXL1, DNAH10, DNAJB6, DNAJC3, DNASE1L1, DOCK11, DRC11, DRP2, DYNLT3, DYRK4, EBP, EDA, EFCAB13, EFL1, EFNB1, EGFL6, EGFLAM, EHHADH, EIF1AX, EIF2AK4, EIF2S3, EIF4E3, ELK1, ELOVL2, EMD, ENOX2, ENTREP1, EOLA1, EOLA2, ERICH3, EXOC4, EXOC6, EYA1, F2R, F8, FABP6, FABP7, FAM120C, FAM133A, FAM13B, FAM156A, FAM156B, FAM199X, FAM20A, FAM241A, FAM3A, FAM50A, FBXO17, FGD1, FGD3, FGF13, FIBCD1, FKBP5, FLNA, FMO5, FMR1, FOCAD, FRK, FRMPD1, FRMPD3, FRMPD4, FSTL4, FTSJ1, FUNDC1, FUNDC2, G0S2, G6PD, GAB1, GABRA3, GALNT2, GAS7, GCLM, GDI1, GEMIN8, GK, GLI1, GLP1R, GLRA2, GNL3L, GNPNAT1, GPC5, GPKOW, GPM6B, GPR149, GPR173, GPRASP1, GPRASP3, GRIA3, GRIPAP1, GSTM2, GTF3A, GYG2, H6PD, HCCS, HDAC6, HDAC8, HDX, HEPH, HMGB3, HNRNPH2, HOPX, HOXB6, HPCAL4, HPRT1, HPS1, HSFX1, HSP90B1, HTATSF1, HTD2, HTR2C, HTR3A, HUWE1, IDH3G, IDS, IGBP1, IGSF1, IKBKG, IL12A, IL13RA1, IL17D, INSIG1, IQSEC2, ITGB1, JADE3, JMJD6, KANTR, KCND1, KCNH4, KCNJ12, KCNMB2, KCNN3, KDELR1, KDM3B, KDM5C, KIAA0319, KIAA1328, KIF14, KLF10, KLF8, KLHDC8A, KLHL13, KLHL15, KLHL4, KLHL5, KMT2C, KRABD4, L1CAM, LAMP2, LANCL3, LAPTM4A, LAS1L, LASP1NB, LGALS14, LGI4, LGR4, LIFR, LIMD1, LIMS2, LPCAT1, LRBA, LRCH2, LRRC37A3, LRRC55, LYPLA1, MAGEA2, MAGEA2B, MAGED1, MAGED2, MAGED4B, MAGEL2, MAGIX, MAP3K13, MAP7D2, MAPKAP1, MAVS, MBTPS2, MCTP1, MCTS1, MDGA1, ME1, MECP2, MED14, MEI4, MID1, MID1IP1, MID2, MIMS2, MMRN2, MMS22L, MORC4, MORF4L2, MOSPD1, MOSPD2, MPP1, MRPS6, MSN, MTHFD2L, MTMR1, MTMR8, MXRA5, MYO5B, NAA10, NACC2, NADK2, NBDY, NDUFA1, NEDD4, NENF, NEUROD4, NGFR, NHS, NHSL2, NIPA1, NIPAL2, NIPSNAP3A, NIPSNAP3B, NKAP, NLGN3, NLGN4X, NLRX1, NMNAT3, NNAT, NONO, NSDHL, NUDT10, NUDT11, OCRL, OFD1, OGA, OGT, OPHN1, OR2L13, OR2M3, OR4F17, OTUD5, PABIR2, PABPC1L2A, PABPC5, PAK3, PAX7, PCDH19, PCDHA10, PCDHA2, PCDHB15, PCDHB3, PCDHGA1, PCDHGA11, PCDHGA2, PCDHGB4, PCDHGB5, PCSK1N, PCYT1B, PDCD4, PDHA1, PDIA4, PDK3, PDZD4, PEAK1, PEG3, PELO, PGK1, PGM1, PGRMC1, PHF6, PHKA1, PHLPP1, PIGN, PIK3R3, PIM2, PINK1, PIR, PJA1, PKIB, PLCB2, PLOD1, PLXNA3, PLXNB3, PLXNC1, PNCK, PNMA3, PNMA5, PNPLA4, POGLUT3, PORCN, POU2F1, POU2F2, PPM1E, PPP1R1A, PPP1R3F, PPP2R3A, PRAF2, PRDX1, PRDX4, PRKACB, PRRG3, PSMD10, PTCHD1, PTER, PTGFR, PTGS2, PTPRZ1, PWWP3B, QPCT, RAB33A, RAB39B, RAB3B, RAB40A, RAB9B, RADX, RAI14, RAI2, RALGAPA2, RAP2C, RASEF, RASSF3, RASSF4, RBBP7, RBM24, RBM3, RBM41, RBMX, RBMX2, RBP4, RCBTB1, REPS2, RESF1, RET, RGS2, RGS6, RGS8, RHEB, RHOA, RILPL1, RLIM, RNASEL, RNF112, RNF128, RNF145, RNF182, RP2, RPGR, RPL10, RPL39, RPS24, RPS4X, RPS4Y1, RPS6KA3, RPS6KA6, RPSA2, RRAGB, RTL5, RTL9, RTP5, RXRA, RYR1, S100A13, S100A4, SAP30L, SATL1, SCARA3, SCD5, SCML1, SCML2, SCOC, SCUBE3, SDCBP, SDSL, SEC14L2, SELENON, SEMA3E, SEPTIN6, SFT2D2, SH3BGRL, SH3KBP1, SHISAL1, SHROOM2, SIX1, SIX4, SLC10A3, SLC12A2, SLC16A14, SLC16A2, SLC17A7, SLC1A6, SLC25A14, SLC25A43, SLC25A5, SLC25A53, SLC25A6, SLC35A2, SLC35F5, SLC5A3, SLC6A7, SLC6A8, SLC7A14, SLC7A3, SLC7A4, SLC9A6, SLC9A7, SLCO1A2, SLITRK3, SLITRK4, SMARCA1, SMIM10, SMIM10L2A, SMIM10L2B, SMO, SMS, SNX12, SNX7, SOX13, SPATA13, SPIN2B, SPIN3, SPINK5, SPON1, SPRY3, SSTR2, STAG1, STAG2, STAT6, STEEP1, STIM1, STK26, STRA6, SYAP1, SYN1, SYNPO2, SYP, SYT9, SYTL5, TAB3, TACR1, TAF9B, TAFAZZIN, TBC1D1, TBC1D25, TBC1D5, TBC1D8B, TCEAL1, TCEAL2, TCEAL3, TCEAL4, TCEAL5, TCEAL8, TCEAL9, TCEANC, TCP10L, TENM1, TFE3, THOC2, TIGD7, TIMM17B, TMEFF2, TMEM121, TMEM125, TMEM163, TMEM164, TMEM167A, TMEM185A, TMEM255A, TMEM275, TMEM35A, TMEM47, TMEM63B, TMEM64, TMLHE, TMSB15A, TMSB15B, TMSB15C, TMSB4X, TOX2, TP53I3, TP53INP1, TRAPPC2, TRIM21, TRIM27, TRIM61, TRMT2B, TRO, TRPV2, TSC22D3, TSGA10IP, TSPAN14, TSPAN33, TSPAN7, TSPYL2, TSR2, TXLNG, TXNIP, UBA1, UBE2A, UBE2Q2, UBE2T, UBE3C, UBL4A, UNKL, UPF3B, UPRT, USP11, USP46, USP9X, UTP14A, UXT, VAMP7, VANGL1, VCF2, VSIG4, WDR13, WDR44, WDR45, WDR72, WDTC1, WFDC1, WFS1, WNK3, XCL1, XDH, XIAP, XK, XPOT, YIPF6, ZBED1, ZBTB33, ZC3H12B, ZC4H2, ZCCHC12, ZCCHC18, ZDHHC15, ZDHHC2, ZDHHC9, ZFHX3, ZFP82, ZIC3, ZMAT1, ZMPSTE24, ZMYM3, ZNF185, ZNF224, ZNF229, ZNF280C, ZNF300, ZNF398, ZNF41, ZNF467, ZNF471, ZNF649, ZNF667, ZNF674, ZNF681, ZNF710, ZNF711, ZNF717, ZNF75D, ZNF765, ZNF835, ZNF839, ZNRF2
Column: mmc6.xlsx-d28_K01_vs_WT_down-ENSEMBL_id
Caption: that were commonly dysregulated in both KO1 and KO2 compared to WT (Figure 7A, **Table S5**)  Table S5. List of day 28 DEGs with raw, TPM counts, fold change, and statistics, related to Figure 7, S10

Paper: PMC9574418 (part 2 of 4)
